Paper: PMC8686331
Gene lists read by software from the paper's tables and supplementary files (Rummagene). Names were converted to human gene symbols, whatever the organism studied; row order is not kept.

Column: 12920_2021_1144_MOESM2_ESM.docx-1-MB_1
Caption: mutations (MB 1: C > G, T > C, and T > G; MB **2**)  Additional file 2. Supplementary Tables
Genes (15): ADGRV1, CSMD3, FAT1, FLG, LRP1B, MACF1, MUC16, OBSCN, PIK3CA, RYR2, SYNE1, SYNE2, TP53, TTN, USH2A

Column: 12920_2021_1144_MOESM2_ESM.docx-1-MB_1_2; 12920_2021_1144_MOESM2_ESM.docx-1-MB_2
Caption: mutations (MB 1: C > G, T > C, and T > G; MB **2**)  Additional file 2. Supplementary Tables
Genes (15): ADGRG4, CSMD3, DMD, DST, LRP1B, MUC16, NEB, PCLO, PTEN, SACS, SYNE1, TP53, TSPAN15, TTN, XIRP2

Column: 12920_2021_1144_MOESM2_ESM.docx-1-MB_2_2; 12920_2021_1144_MOESM2_ESM.docx-1-MB_3
Caption: mutations (MB 1: C > G, T > C, and T > G; MB **2**)  Additional file 2. Supplementary Tables
Genes (15): CSMD3, DMD, DNAH5, DST, FAT4, LRP1B, MUC16, NEB, NRAS, PCLO, RYR2, SYNE1, TP53, TTN, USH2A

Column: 12920_2021_1144_MOESM2_ESM.docx-1-MB_3_2; 12920_2021_1144_MOESM2_ESM.docx-1-MB_4
Caption: mutations (MB 1: C > G, T > C, and T > G; MB **2**)  Additional file 2. Supplementary Tables
Genes (15): DNAH5, FAT3, FAT4, FLG, LRP1B, MUC16, NEB, OBSCN, PCLO, RYR1, RYR2, SYNE1, TP53, TTN, ZFHX4

Column: 12920_2021_1144_MOESM2_ESM.docx-1-MB_4_2; 12920_2021_1144_MOESM2_ESM.docx-1-MB_5
Caption: mutations (MB 1: C > G, T > C, and T > G; MB **2**)  Additional file 2. Supplementary Tables
Genes (15): CSMD3, DMD, DNAH5, DST, KRAS, LRP1B, LRTM3, MUC16, MUC17, NEB, RYR2, SYNE1, TP53, TTN, ZFHX4

Column: 12920_2021_1144_MOESM2_ESM.docx-2-MB_6
Caption: mutations (MB 1: C > G, T > C, and T > G; MB **2**)  Additional file 2. Supplementary Tables
Genes (15): ABCA13, BIRC6, CSMD3, DNAH8, DST, FAT4, LRP1B, MUC16, SYNE1, SYNE2, TP53, TTN, UNC13C, USH2A, XIRP2

Column: 12920_2021_1144_MOESM2_ESM.docx-2-MB_7
Caption: mutations (MB 1: C > G, T > C, and T > G; MB **2**)  Additional file 2. Supplementary Tables
Genes (15): ABCA13, APOB, CSMD3, FAT4, FLG, LRP1B, MUC16, OBSCN, RYR2, RYR3, SYNE1, TTN, USH2A, XIRP2, ZFHX4

Column: 12920_2021_1144_MOESM2_ESM.docx-2-MB_8
Caption: mutations (MB 1: C > G, T > C, and T > G; MB **2**)  Additional file 2. Supplementary Tables
Genes (15): CSMD1, DNAH17, DNAH5, DNAH8, FAT4, MUC16, MUC5B, OBSCN, PCLO, PIK3CA, RYR1, RYR2, SYNE1, TP53, TTN

Column: 12920_2021_1144_MOESM2_ESM.docx-2-MB_9
Caption: mutations (MB 1: C > G, T > C, and T > G; MB **2**)  Additional file 2. Supplementary Tables
Genes (15): ABCA13, BRAF, CSMD3, FAT3, LRP1B, MACF1, MUC16, MYBBP1A, PCDH15, PIK3CA, RYR2, TP53, TTN, XIRP2, ZFHX4

Column: 12920_2021_1144_MOESM2_ESM.docx-2-MB_10
Caption: mutations (MB 1: C > G, T > C, and T > G; MB **2**)  Additional file 2. Supplementary Tables
Genes (15): ADGRV1, CSMD3, DNAH5, FAT4, LRP1B, MACF1, MUC16, MUC4, PIK3CA, RYR2, SYNE1, SYNE2, TP53, TTN, XIRP2
